Paper: PMC9840244
Gene lists read by software from the paper's tables and supplementary files (Rummagene). Names were converted to human gene symbols, whatever the organism studied; row order is not kept.

Column: 13020_2023_Article_710.nxml--Gene_symbol
Caption: core targets and the ADI compounds, the 6 targets including P53, VEGFA, CASP3, JUN, MAPK1**4**  The molecular docking results of the hub genes with the components of ADITNFP53VEGFACASP3MAPK14JUN
Genes (7): MAPK14 TP53 TNF HSP90AA1 VEGFA JUN CASP3

Column: 13020_2023_Article_710.nxml--Targets
Caption: core targets and the ADI compounds, the 6 targets including P53, VEGFA, CASP3, JUN, MAPK1**4**  The molecular docking results of the hub genes with the components of ADITNFP53VEGFACASP3MAPK14JUN
Genes (6): VEGFA CASP3 MAPK14 TP53 TNF JUN
